Gene lists read by software from the paper's tables and supplementary files (Rummagene). Names were converted to human gene symbols, whatever the organism studied; row order is not kept.

Genes (16): GPC4, MID1IP1, CHST7, UBQLN2, RPS4Y1, SH3BGRL, SYN1, NDUFA1, NDUFB11, PIM2, ARHGEF6, RAB9A, CXCR3, MSN, SEPTIN6, TSR2
Column: 12863_2017_Article_561.nxml--Gene
Caption: clustered together, the other genes remain isolated. Top ranked genes are shown in Table **3**  Top ranked genes with their degrees for chromosome dataOTUD5NSDHLAPEX2MAGT1RNF113ACOX7BPNPLA4SLC10A3GPKOWEBPHCCSP2RY10MAGEH1BCAP31SYAP1

Genes (17): ZBTB33, PBDC1, GLUD2, STS, SASH3, MMGT1, ERCC6L, PGRMC1, HPRT1, SLC9A6, PLP2, LAGE3, RAB33A, BEX3, HSD17B10, ELK1, BEX4
Column: 12863_2017_Article_561.nxml--Gene_1

Genes (15): OTUD5, MAGEH1, COX7B, NSDHL, EBP, MAGT1, P2RY10, HCCS, APEX2, PNPLA4, BCAP31, GPKOW, RNF113A, SLC10A3, SYAP1
Column: 12863_2017_Article_561.nxml--Gene_2

Paper: PMC5674822
